Paper: PMC11132510
Gene lists read by software from the paper's tables and supplementary files (Rummagene). Names were converted to human gene symbols, whatever the organism studied; row order is not kept.

Column: pone.0303109.s002.pdf-2-Search
Genes (5): RPS25, RPS26, RPS27, RPS28, RPS29

Column: pone.0303109.s002.pdf-3-Unnamed_0
Genes (8): RPS16, RPS17, RPS18, RPS19, RPS20, RPS21, RPS23, RPS24

Column: pone.0303109.s002.pdf-6-Search
Genes (8): FAU, RPS23, RPS24, RPS25, RPS26, RPS27, RPS28, RPS29

Column: pone.0303109.s002.pdf-7-Unnamed_0
Genes (8): RPS13, RPS15, RPS16, RPS17, RPS18, RPS19, RPS20, RPS21
